Paper: PMC4523174
Gene lists read by software from the paper's tables and supplementary files (Rummagene). Names were converted to human gene symbols, whatever the organism studied; row order is not kept.

Column: pone.0133449.s003.docx-0-Gene_name
Caption: 30 genes with the highest levels of expression in the prostate are listed in **S1 Table**  The top 30 genes with the highest levels of expression in the prostate.(DOCX)  Click here for additional data file
Genes (30): RPS24, MT-ND5, MT-CO2, TPT1, MT-ND3, MT-ND2, MT-ATP6, MT-ND6, ACP3, B2M, CLU, KLK3, MT-ATP8, MYL9, RPL37A, DES, ACTA2, MSMB, MYL6, EEF1A1, KLK2, MT-ND1, MT-CO1, MT-CO3, ACTB, MT-ND4L, MT-ND4, ACTG2, MT-CYB, TAGLN

Column: pone.0133449.s005.docx-0-Gene_name
Caption: tissues including prostate compared to all other tissues; and 96 genes were prostate enhanced (**S3 Table**)  Enhanced genes in the Prostate defined as having a 5-fold higher FPKM level in prostate as compared to the average FPKM value of all the 27 tissues.(DOCX)  Click here for additional data file
Genes (89): SLC14A1, CWH43, NEB, GLIS1, EVX1, SLC7A3, CFAP69, STAC3, OR51E1, H2AC8, ACTG2, H2BC18, LPAR3, BMPR1B, PABPC1L2A, NWD1, EVX2, EFCAB12, RYR1, COL9A1, MYOZ3, CHRNA1, TMPRSS2, MYADML2, GATA2, PRKAG3, ALX4, RPE65, ADRA1D, PMEPA1, MKX, ABCC4, SLC15A2, PPP1R27, MESP1, ACSM1, IRX4, ALDH1A3, NPPC, CPA6, LRRC24, ARHGEF38, PRDM8, CRISPLD1, ARHGAP6, CPLX3, RFPL1, PDE11A, SPDEF, STEAP1, SLC30A4, MYBPH, AGBL1, MYOD1, NLRP9, SLC2A12, SHROOM1, SYT7, ANO7, ISL1, GABRG3, CA3, TBL1Y, SLC35F4, ATP1B4, STAC, ALOX15B, SALL3, CDH26, DDIT4L, RAB3B, MYOZ1, CPAMD8, TULP1, SELE, DUSP29, PCP4, FOXA1, GUCY2D, DET1, OPRK1, PPDPFL, TMSB15A, CPNE4, ASTN2, MYLK2, P2RX2, COL2A1, GLB1L3

Column: pone.0133449.s004.docx-0-Gene_name
Caption: in prostate compared to all other tissues; 85 genes were defined as group enriched (**S2 Table**)  Group enriched genes which were defined as having at least 5-fold higher FPKM level in a group of 2–7 tissues including prostate compared to all other tissues.(DOCX)  Click here for additional data file
Genes (81): CD177, HOXD10, MYBPC1, CDH10, CASQ1, MYH1, ELOVL2, ATP2A1, TNNT3, PERM1, BEST3, TMOD4, POTEG, TTC6, AMTN, CLVS2, CACNG1, DNAH8, LRTM1, MYH2, NPY, TNNC2, HOXD11, MYBPC2, MYF6, HOXA13, MYL1, POTEH, MYL11, TMEM178B, TMEFF2, TRPM8, CFC1, HOXB13, HOXD13, KCNJ3, RPRM, TNNT1, CHRM1, TMEM121B, LMAN1L, SPOCK3, SMTNL1, EYA1, ARG2, CFC1B, CAV3, MYH3, MYOT, PABPC1L2B, SLC39A2, CRHR1, CNTNAP2, SLN, FBXL22, MUC3A, MYOG, SLITRK5, TMEM79, SIX1, PLA2G4D, MASP1, CLGN, SIM2, SORD, CUX2, DLX1, CACNA1S, PRAC1, CACNG4, UPK3A, TRPV6, ACOXL, KLHL41, POTEI, NTNG2, RBFOX3, TNNI1, KLHL40, LRRC26, ENO3
